Paper: PMC7852611
Source: Rummagene, which extracts columns of genes from supplementary tables. Genes are given as human symbols even where the study used another organism, and not in the table's order.

Column: 41418_2020_607_MOESM12_ESM.doc-0-Gene_name
Caption: and RT-qPCR assays were assembled as described using gene-specific primers listed in Supplementary Table **S4**  Supplemetary Table S4
Genes (8): AQP1, TOP2A, CCND1, MMP2, TCF4, CTNNB1, LEF1, CD44
